Source: Rummagene, which extracts columns of genes from supplementary tables. Genes are given as human symbols even where the study used another organism, and not in the table's order.

Genes (7): CD274, CD80, CD8A, NECTIN2, PDCD1LG2, PVR, TNFRSF14
Column: fimmu-10-00617.nxml--Unnamed_2
Caption: (TNFRSF) (2), which includes CD27, CD30, 4-1BB, herpesvirus entry mediator (HVEM), CD40, and OX40 (**Table 1**)  Co-stimulatory and inhibitory receptors of the immunoglobulin superfamily and TNFR familyLigandCD80CD86ICOSLBTLALIGHT4-1BBLOX40LCD70CD30LCD40LGITRL

Genes (8): CD27, CD28, CD40, ICOS, TNFRSF14, TNFRSF18, TNFRSF4, TNFRSF8
Column: fimmu-10-00617.nxml--Unnamed_4

Genes (9): BTLA, CD40LG, CD70, CD80, CD86, ICOSLG, TNFSF14, TNFSF18, TNFSF8
Column: fimmu-10-00617.nxml--Unnamed_5

Paper: PMC6449624
